Gene lists read by software from the paper's tables and supplementary files (Rummagene). Names were converted to human gene symbols, whatever the organism studied; row order is not kept.

Genes (9): PTX3, MMP2, PRL, TNFSF12, SPP1, VCAM1, CCL5, TNFRSF19, TNFSF11
Column: 41366_2025_1779_MOESM1_ESM.pdf-1-MCP5_-_blot

Paper: PMC12283362
